Gene lists read by software from the paper's tables and supplementary files (Rummagene). Names were converted to human gene symbols, whatever the organism studied; row order is not kept.

Genes (6): MTOR PIK3R1 PIK3R2 PPP2CA RAC1 RHEB
Column: 41467_2017_933_MOESM7_ESM.xlsx-Identified_de_novo_mutations-Gene
Caption: this observation, we collected occipital frontal circumference (OFC) data from 732/826 patients (Supplementary Data **4**)  Supplementary Data 4

Genes (31): AKT1 APC ATG14 AXIN1 CAD GRB10 GRB2 IRS1 KSR1 MAPKAP1 MLST8 MTOR NF1 PDK1 PTEN PTPA RAC1 RHEB RICTOR RPS6KB1 RRAGA RRAGB RRAGC RRAGD TBC1D7 TFEB TSC1 TSC2 ULK1 XYLT2 ZHX2
Column: 41467_2017_933_MOESM6_ESM.xlsx-Selected_MTOR_pathway_genes-Gene_complex
Caption: in 2.1% of our cohort. Five of the identified genes were known ID genes (PIK**3**)  Supplementary Data 3

Genes (42): AKT1 AKT2 AKT3 ARAF AXIN1 AXIN2 HRAS IMPA1 IMPA2 KRAS MARK3 NRAS PIK3C2A PIK3C2B PIK3C2G PIK3C3 PIK3CA PIK3CB PIK3CD PIK3CG PIK3R1 PIK3R2 PIK3R3 PIK3R4 PIK3R5 PIK3R6 PPP2CA PRKAA1 PRKAA2 PRKAB1 PRKAB2 PRKAG1 PRKAG2 PRKAG3 RPS6 RPS6KB1 RPS6KB2 SOS1 SOS2 SREBF1 SREBF2 STRN
Column: 41467_2017_933_MOESM6_ESM.xlsx-Selected_MTOR_pathway_genes-Part_of_complex
Caption: in 2.1% of our cohort. Five of the identified genes were known ID genes (PIK**3**)  Supplementary Data 3

Genes (10): MAPK3 MTOR PIK3R1 PIK3R2 PPP2CA PPP2R5D PPP2R5E RAC1 RAF1 RHEB
Column: 41467_2017_933_MOESM3_ESM.xlsx-Blad1-Gene_name
Caption: in a cohort of 826 patients with ID cataloguing de novo mutations (Supplementary Data **1**)  Supplementary Data 1

Genes (913): A2M ABAT ABCA12 ABCA8 ABCA9 ABCC3 ABCC8 ACAN ACSL6 ACTB ACTG1 ACTL6A ACTL6B ACTR6 ADAMTS17 ADAMTSL1 ADAP2 ADCY7 ADCY8 ADD1 ADNP ADORA1 AFAP1L1 AGAP2 AGO2 AGR3 AHDC1 AIG1 AKAP13 AKAP9 ALKBH8 AMIGO1 AMOT AMPD2 AMZ1 ANGPT2 ANGPTL3 ANK2 ANK3 ANKH ANKLE1 ANKLE2 ANKRD11 ANKRD31 ANKRD62 ANO1 ANO7 ANO8 AP5Z1 APOBEC3C AQP10 ARHGAP15 ARHGAP28 ARHGAP32 ARHGAP35 ARHGDIA ARHGEF28 ARID1A ARID1B ARID4A ARID5A ARID5B ARSJ ARVCF ASPM ASXL2 ASXL3 ATAD2 ATG2B ATM ATP13A4 ATP8A1 ATP8B1 ATR ATXN10 B3GNT3 B4GALNT3 BAZ2B BCL11A BCL6 BEAN1 BEGAIN BICRA BMP7 BNIPL BOD1L1 BRD1 BRF1 BRINP3 BRS3 BTBD7 BTD BTN2A1 BUB1 C2CD3 C3 C9orf85 CACNA1A CACNA1E CACNA1I CAMK2D CAMKK1 CARD11 CASK CASKIN1 CASZ1 CATSPERD CCAR1 CCDC146 CCDC154 CCDC88C CCDC97 CCNY CD33 CD34 CD86 CDC16 CDC42BPA CDH11 CDH13 CDH19 CDK13 CDS2 CEACAM18 CEBPZ CELSR1 CEP192 CEP85L CERK CERT1 CFAP65 CFD CFTR CGNL1 CHD2 CHD3 CHD7 CHD8 CHD9 CHRD CHRNA5 CHUK CIART CLCN1 CLCN7 CLTC CMYA5 CNGB1 CNOT1 CNST CNTNAP5 COL15A1 COL18A1 COL4A5 COPS2 COQ8B CORO7-PAM16 COX15 COX4I1 CPEB3 CPED1 CREBBP CRTC1 CRYGA CSF2 CSMD2 CSNK2A1 CSPP1 CTBP2 CTNNA2 CTNNB1 CTR9 CUL3 CUL4B CYB5R4 CYBB DCDC2C DCLK3 DDC DDX1 DDX3X DDX4 DDX60L DERL1 DES DGKE DGKH DGKQ DHDDS DHFR2 DHX8 DIPK2A DLC1 DLG4 DLST DNAH11 DNAH5 DNM1 DNMT3A DNMT3B DOCK10 DOLPP1 DPAGT1 DPP8 DYNC1H1 DYNC2H1 DYNC2I2 DYRK1A DYRK4 ECPAS EDRF1 EEA1 EEF1A2 EGLN1 EHBP1L1 EHMT1 EIF2B4 ELAVL2 ELOVL1 ENKD1 EP300 EPB41L4A EPG5 EPN1 EPPK1 EPS15 ERI1 EVI5 EVPL EXO1 EXTL3 FAM117A FAM124A FAM171B FAM186A FAM193A FANCE FARSA FASTKD4 FAT2 FAT4 FBN1 FBP1 FBXO11 FBXO31 FBXW9 FCHO1 FCRL6 FER1L5 FEZF1 FIG4 FIGN FILIP1 FKBP11 FLII FLNA FLRT2 FLT1 FNDC1 FNIP2 FOXC2 FOXG1 FOXP1 FOXP2 FOXRED1 FRAS1 FSCB FSCN3 FZD10 GAB1 GAB2 GABRB2 GABRB3 GAL3ST1 GALNTL5 GANAB GARIN2 GASK1A GATA3 GATAD2B GBA2 GBP5 GCC2 GFUS GMPPB GMPR GNAO1 GNB1 GPN2 GPR32 GPR37 GPRC5D GPRC6A GRIA1 GRIA4 GRID2IP GRIN1 GRIN2A GRIN2B GSE1 GTF3C1 H1-3 H1-5 H1-8 H3C10 H3C11 H4C7 HABP2 HAUS2 HCN1 HDAC4 HECTD1 HECTD4 HEG1 HEPACAM HES5 HNF1B HOXD3 HOXD9 HS3ST4 HTR4 HTR6 HUWE1 ICAM1 IFI35 IFI44 IK IKZF2 INHA INHBB INKA2 INSR INTS1 INTS15 IP6K2 IPO9 IRF2 ITGA5 ITGA9 ITLN2 ITPR1 ITPR2 JUP KANK3 KAT6A KAT6B KBTBD7 KCND3 KCNG4 KCNH1 KCNH2 KCNJ12 KCNK9 KCNQ2 KCNQ3 KCNQ5 KDM2B KDM3B KDM5B KDM5C KDM6B KIAA0513 KIAA0825 KIAA1549 KIF13B KIF1A KIF21A KIF24 KIF26A KIR3DL2 KLC1 KLHL36 KLRF2 KMT2A KMT2B KMT2C KMT5B KRT222 KRT32 KRT36 KRTAP10-10 LACTBL1 LAMA3 LAMA4 LAMB3 LAS1L LDHC LETM1 LGI2 LHFPL4 LIG3 LILRB4 LINGO1 LINGO2 LMOD1 LMX1B LONP1 LOXHD1 LPIN3 LPL LRCH1 LRFN4 LRP1 LRRC3C LRRC40 LRRC55 LRRK1 LRRTM1 LRTM3 LVRN LY75-CD302 MAF MAGEB16 MAGEL2 MAML3 MAN2A2 MAP3K11 MAP3K12 MAP3K3 MAPK3 MAPK8IP1 MAPK8IP2 MARK4 MASP2 MAST1 MCIDAS MCM3AP MDN1 MED12 MED13L MED15 MEGF10 METTL14 METTL18 METTL3 MFF MFN1 MGA MIA3 MICALL2 MINDY4 MIS18BP1 MISP MMP21 MMP24 MOB2 MRE11 MROH2A MSH3 MSRA MTA3 MTHFD1L MTIF2 MTOR MTR MTUS1 MUC16 MUC2 MYBBP1A MYH7 MYO10 MYO16 MYO18B MYO9B MYPN MYT1L N4BP2 N4BP2L2 NAA10 NACC1 NAGK NAP1L1 NAV1 NAV3 NBAS NBEA NCOR1 NDEL1 NDUFS1 NEDD4 NEK8 NEO1 NEXMIF NEXN NFIX NKTR NLGN2 NLRP5 NMI NOC2L NOL8 NOS2 NOTCH2 NPAS3 NR2F1 NR4A2 NSD2 NUDT16L1 NUP93 NWD2 NXPH3 NYNRIN OAT OBSCN ODC1 OGT OIT3 OLA1 OLFM1 OLFM2 OLFML2A OLIG2 OPHN1 OR2S2 OR4B1 OR4C12 OR52A1 OR52M1 ORC3 OSBP OSBPL3 OSGEP OSTF1 OTUD5 OTUD7B OVCH2 PACS1 PACS2 PACSIN3 PAF1 PAFAH1B1 PAK1 PALS1 PAPOLA PARD3B PARPBP PAX3 PCDH15 PCDH17 PCDHB10 PCDHB9 PCDHGA2 PCNT PCSK5 PDIA5 PDZD7 PDZRN3 PEAK1 PELI2 PER2 PFKFB2 PGAM5 PHF12 PHF14 PHF19 PHF21A PHIP PHLDB1 PIDD1 PIEZO1 PIGG PIK3R1 PIK3R2 PIKFYVE PIWIL2 PKD1L2 PKHD1 PLB1 PLCH2 PLD1 PLEC PLEKHB1 PLPP5 PLXDC1 PLXDC2 PLXNA1 PLXNA2 PLXNA4 PLXNB2 PMFBP1 PNOC POC5 PODNL1 POFUT2 POGZ POLI POLQ POLR1D POLR3A POLR3B POM121L12 POU1F1 POU2F2 POU3F3 PPFIA2 PPIP5K2 PPM1D PPP1CB PPP2CA PPP2R5D PPP2R5E PPP3R1 PPRC1 PRAF2 PRAG1 PRDM8 PREP PREX1 PRG4 PRKD1 PRPF18 PRPF19 PRPF38A PRPF40B PRPF6 PRR11 PRR12 PRX PSMB5 PSMC4 PSMD14 PTGS1 PTPN13 PTPRD PTPRN PTPRQ PTPRS PUF60 PURA QSER1 RAB11FIP1 RAB14 RAC1 RAF1 RAI1 RANBP17 RANBP6 RASSF1 RAVER2 RBBP8NL RBM12 RBM14 RBM26 RBM33 RBM39 RFTN2 RFX1 RFX8 RHEB RHOG RIMKLA RIOX1 RNF38 RNF40 RNF8 RNH1 RPL26 RPL5 RPRM RPS16 RRBP1 RRM2 RSPO4 RTL5 RUFY2 RYR2 S1PR4 SACK1H SALL3 SAMD11 SAMD4A SAMHD1 SATB2 SC5D SCN1B SCN2A SCN3A SCN4B SCN8A SCRN3 SCUBE2 SDAD1 SDK1 SEC24B SEMA3E SEMA4B SERPIND1 SETBP1 SETD1B SETD2 SETD5 SETX SF1 SGCB SGK2 SH2B1 SH2D2A SH3GLB1 SHANK3 SHD SHISA6 SHOC2 SIK1 SIN3A SIPA1L1 SLC12A6 SLC17A9 SLC20A2 SLC25A16 SLC25A32 SLC26A4 SLC27A6 SLC35A2 SLC35E3 SLC39A12 SLC39A4 SLC3A1 SLC45A2 SLC6A1 SLC7A4 SLC8A3 SLC9A1 SLC9A3 SLC9A8 SLCO1A2 SLITRK3 SMAP1 SMARCA1 SMARCA2 SMARCA4 SMC3 SMG1 SMPD3 SMURF2 SNRPB2 SNX27 SON SORCS2 SORL1 SOX15 SOX2 SOX5 SPATA13 SPIDR SPOCK3 SPRED2 SPTA1 SPTAN1 SPTB SPTBN2 SRCAP SRCIN1 SRP68 SRP72 SRPRA SRRM2 SRSF3 SSC5D STAT4 STAT5A STAT5B STK40 STX1A STYK1 SULF2 SUOX SUPT6H SYNCRIP SYT10 SYT4 TAF1 TAF8 TAGAP TAGLN3 TAS2R14 TASOR TBC1D10B TBC1D22A TBCCD1 TBL1XR1 TBR1 TCEA3 TCEAL1 TCERG1 TCF20 TCF4 TCF7L2 TCIRG1 TEAD2 TENM3 TERT TEX15 THAP4 THUMPD3 TIMM50 TLK1 TLK2 TM9SF2 TMEM168 TMEM42 TMEM53 TNFRSF19 TNKS TNPO2 TNPO3 TNRC6B TNS4 TOB2 TOP2A TOP2B TOPORS TPRG1 TPST1 TRA2B TRAF7 TRAFD1 TRIM8 TRIO TRIP12 TRMT2A TROAP TRPC4AP TRPC5 TRPM2 TSHZ3 TSPOAP1 TSPYL2 TTC16 TTC38 TTC7A TTN TUBA1A TUBB2B U2SURP UBAP2L UBXN2B UGGT2 UHMK1 UNC5CL UNC80 UNKL USP11 USP24 USP46 USP7 USP9X VCPIP1 VEGFB VEGFD VEZF1 VPREB1 VPS13D VPS36 VPS37B VPS4A VSTM4 WAC WASF1 WDR45 WDR59 WFDC2 WIPI2 WNT2B WSCD1 XIRP2 XKR4 XKR6 YY1 ZAN ZBED6 ZBTB18 ZBTB3 ZBTB38 ZBTB39 ZC3H12C ZEB2 ZFP28 ZFR2 ZFYVE26 ZIC1 ZIK1 ZKSCAN2 ZMIZ1 ZMYND11 ZMYND15 ZNF148 ZNF213 ZNF224 ZNF317 ZNF385D ZNF460 ZNF462 ZNF469 ZNF483 ZNF512 ZNF518A ZNF544 ZNF586 ZNF592 ZNF609 ZNF687 ZNF692 ZNF71 ZNF726 ZNF804B ZNF805 ZNF808 ZNF814 ZNF830 ZNF853 ZNF865 ZSCAN10 ZSWIM5
Column: 41467_2017_933_MOESM5_ESM.xlsx-All_de_novo_mutations-Gene_name
Caption: of mTOR defects to ID, we performed whole-exome sequencing (WES) in a cohort of 8**2**  Supplementary Data 2

Paper: PMC5648772
